Source: Rummagene, which extracts columns of genes from supplementary tables. Genes are given as human symbols even where the study used another organism, and not in the table's order.

Genes (14): EGFR, ERBB2, ERBB4, HCK, IGF1R, IRAK4, JAK1, JAK2, JAK3, KDR, LCK, LYN, MAPKAPK5, PAK2
Column: jm201286z.nxml--target_1
Caption: μM ATP, we determined IC50 values of 60 and 90 nM for PIM1 and PIM**3**  In Vitro Kinase IC50 Values Determined for Compound 20PKBαPKCαPKCθPKN1PKN2PLK1RETROCK2RONS6KSYKTYK2VPS34WNK1YESZAP70PKAGSK3βPIM2FYNFLT3PI4KβPI3Kγ

Genes (15): FLT3, FYN, MST1R, PIK3C3, PIM2, PKN1, PKN2, PLK1, RET, ROCK2, RPS6KB1, SYK, TYK2, WNK1, ZAP70
Column: jm201286z.nxml--target_2

Paper: PMC3257585
